Paper: PMC8908460
Source: Rummagene, which extracts columns of genes from supplementary tables. Genes are given as human symbols even where the study used another organism, and not in the table's order.

Column: etm-23-04-11220.nxml--Gene
Caption: reaction was repeated three times. All primers used in the assay are summarized in **Table I**  Primer sequences used in reverse transcription-quantitative PCRS100A9IL-1βIL-6TNF-αIL-4IL-10GAPDH
Genes (5): GAPDH, IL10, IL4, IL6, S100A9
